Paper: PMC10207776
Source: Rummagene, which extracts columns of genes from supplementary tables. Genes are given as human symbols even where the study used another organism, and not in the table's order.

Column: 13048_2023_1183_MOESM1_ESM.docx-0-Antibodies
Caption: sketch of RNA-seq result for a malignant case (Case 4) is shown in Figure **S1**  Supplementary Material 1
Genes (10): CD274 CD8A CD99 FOXP3 MME NCAM1 PMEL SMN1 TP53 WT1
